Paper: PMC8560912 (part 5 of 5)
Source: Rummagene, which extracts columns of genes from supplementary tables. Genes are given as human symbols even where the study used another organism, and not in the table's order.

Column: 41467_2021_26502_MOESM10_ESM.xlsx-B_-_ELMER_analysis_cpg-gene-Symbol
Caption: overlapped with ATAC-seq peaks with predicted target gene expression identified by ELMER41 (Supplementary Data **7**)  Supplementary Data 7
Genes (1580): JRK, POP1, NFKBIE, MYC, INTS13, TTC13, KDM2B, HMCN1, KLC3, CPSF4L, NALCN, ABLIM3, DLGAP4, CYRIB, RBMS1, SCGN, DEK, AGO3, AGO2, CCL11, SFT2D2, ZPLD1, KIAA1217, LRP6, TMTC2, TCF7L1, RARB, BAIAP2L2, TENT4A, PIAS1, MTNR1A, DBNDD2, TXLNB, UGT8, LRP4, FBXL22, PIMREG, PXYLP1, SLC27A6, ATXN1, KRT24, GRAMD2B, DKK3, GABBR1, SLC1A7, LDB2, TASOR2, NOS1AP, AGR2, CELSR2, VGLL4, TMEM135, B2M, PTPN14, TBC1D1, BTN3A3, GNA14, APCDD1L, C5orf34, SLC39A10, ITGA11, CCDC88A, ZNF469, GATAD2A, GNLY, GRID1, MEX3A, CCN4, MAGOH, BTLA, DESI2, LGALS9, AHNAK, SLC46A3, GJB6, EHD4, SMYD1, FRS3, ZC3HAV1L, CCDC138, ITPR2, FANCE, VEPH1, SEMA4G, GJC3, IPO9, NAB2, PTK7, CIART, FAP, COX10, SLCO1C1, DST, CMPK2, NKX6-1, RNF213, ARL4AP5, ARHGAP22, GPR88, KIF6, AQP5, ATXN10, MRS2, ADRA2A, NDUFAF6, MRPL15, ZFPL1, ZC3H3, USP21, NFIC, KIFC1, ACTN4, OAS1, DNASE2B, CCDC66, RPF2, ETNK2, PRLH, SUCLG2, CYP27C1, GRM6, KRT23, PRDM11, FOXI2, SCNN1A, H2AC12, CHD1L, MLKL, RCAN2, STON1, TLR5, XPO5, RAB40B, COTL1, SMOC2, NCMAP, STK38L, LSM14A, ASPNAT, LARP6, UCK2, ETV7, LARP4B, SCUBE3, FHIP2A, ARRDC5, COL1A2, SRF, CPA2, BAK1, CPA3, SLC30A10, SULT1C2, RXFP3, P3H2, JMJD4, CSF3R, TRIM9, TLE2, FGF9, SFRP4, CDCA4, PRSS33, EVA1A, C1orf115, BLM, USP13, WIPF3, FBXO41, GPR161, GTF3C2, WNT2, DOCK8, SNX22, DCHS2, NOX4, EIF3H, TSPYL4, TNFSF10, PLEKHB1, CEP112, KANK1, RAD21, HDC, ZFHX4, FRMD5, KLHL21, NOL7, IL15, DLL3, ATL2, KRT16, CYBRD1, TTC4, TNFRSF21, NRBP2, IL33R, CHCHD3, ZNF696, EVI2A, DDX39A, PLXNA1, ERFE, CARD11, NR2F1, CDC25C, VPS41, BRD9, GTF2H4, TMEM65, MCM2, CACHD1, STOX2, PRKDC, TRIP11, SYNJ2BP-COX16, ZC3H18, HMOX1, IGF2BP2, MND1, RHCG, VCAN, C10orf143, MAP3K21, EXTL1, SYN1, LTO1, PPM1J, ADAT2, CAB39, KALRN, MSH2, ATAD2, TRIL, PLA2R1, SERINC5, IFFO2, TMCC2, TAF5L, MGST2, TBCC, DDR2, ALOX15, ZNF326, PLA2G4E, NNT, ZBTB20, HSPA4L, MEIS3, ZNF76, KAT6B, IL21, ZFYVE1, NMRK1, TTC8, CDK16, SOX8, TTLL4, CC2D2A, CRTAM, MCM3, PRB2, CCL2, C1QTNF3, TUBB, TC2N, TIFA, DEDD, TSNARE1, GMPR2, ROPN1, CMSS1, CDK18, DAPP1, SLC22A23, ACTR3B, FADS6, DNAH7, MUC6, ORC1, MPZ, TMEM81, BRD4, IFRD1, BRIP1, TMEM45B, LFNG, CDC123, PKN1, SEMA3C, MMP20, REN, LY6E, PTP4A3, PHYHIPL, CHST10, SYNM, RNF8, MORN3, WWTR1, RGS9, EBF2, TOPBP1, TPX2, LBR, CHEK1, ARL8A, PRPF3, KDELR3, NFE2, CEBPG, PLEKHA2, USP36, CRYL1, TBX15, STIM1, ASB13, CNIH1, KHDC4, ZNF532, SREBF1, NRTN, CERK, PSIP1, AFDN, GAL, CHRNA7, TDRD1, SNRPA1, APOL6, PTMA, SRPK1, AGTPBP1, PRR18, MGST3, QRICH2, CDC50B, FAM216A, SRSF4, GPX7, ITGB6, TUBA1A, ENO4, RAB44, TSPAN33, GINS4, LOXL3, DBF4B, RHBDF2, GRP, ELMOD2, SULT1C3, ERCC3, CRABP1, ANO10, AHR, DMXL1, KXD1, KCNH8, KRT9, SERPINB9, CD36, TMEM201, LRRC14, DHX32, LGR6, RBM17, SGMS1, PAX9, GDI2, SC5D, ANKRD11, TXNDC11, PTX3, TTLL2, RBM8A, RCC2, PTPRN2, NPNT, HDAC2, GTPBP8, GZMK, ECT2L, ING4, RPS6KA5, TOLLIP, APLNR, MEX3B, MCIDAS, ARB2A, C2CD4B, TIMP3, RNFT2, TENM4, APBA1, PRPSAP1, CEACAM19, DBI, TRIT1, PRSS12, B4GALNT3, CCDC149, TMEM150A, POLR1C, RRP1B, SYN2, DLGAP5, SERPINB1, ARHGEF2, MCM7, SNRPC, SMPDL3A, ELOVL4, IL7, FNDC4, KIF14, ZMIZ2, IRS2, DDX18, CFAP20, TRMT11, CMTM7, DSG3, MPV17L, DRC9, DSC2, NDC80, IGSF23, EBF3, CNTLN, PTPRG, PLEKHA6, AZGP1, RRS1, AGPAT4, C3orf80, NPM1, GEMIN4, HIBADH, DGAT2, DSC3, CHST3, PIK3C2B, FOXK2, HS3ST5, TAP2, MLPH, CCR1, MASTL, PITRM1, OPRK1, FAHD2A, PPP1R14C, TFAP2B, VAMP5, KIF2C, PLOD3, RNF207, GALNT7, ZBTB10, SLC12A2, YPEL1, KIAA1549L, AGMO, RAX, GLI3, MRTO4, ETV1, TDRD15, OXGR1, CCDC80, ARHGAP10, C6orf15, NFATC1, UBE2Q1, ARHGAP35, NIFK, CPB2, SLC35F6, RXRB, GREM2, TOP1MT, VTCN1, NUCLEOLIN, CLCN2, ZDHHC8, CAPN8, WDR43, CDC42BPB, C16orf90, RNASEL, NUAK1, LIMCH1, MSLN, PGRMC2, FAM24B, FRMD4B, USP47, C21orf58, CTPS1, BCL11A, C22orf23, ARHGEF26, NBEA, PLXNA4, UNC5A, MLXIP, POPDC1, FHOD1, ESRRG, MOG, SRSF3, PSAP, HASPIN, LEMD1, SOCS2, CHRNA5, TMEM74, ZNF365, SNX2, TBC1D9, MRPL14, AIF1L, SRGAP1, USP49, USP1, TMEM37, FRRS1L, HPCA, PITPNC1, PFDN2, MBOAT1, FAM124B, SOCS5, SHTN1, NLRC5, FAM131C, CEBPB, ANKLE2, NPTX2, PLPP3, RYR1, SLC35D3, TONSL, PAQR5, IL12RB2, RCN1, RCOR2, ARHGAP25, CCDC77, H6PD, FCMR, RASSF10, CENPV, ADGRF5, C5AR2, CD300E, TBC1D22B, TIGD2, CXCR6, LNX2, SNAI3, S1PR1, KHK, MTSS2, CCR5, TBX5, LY86, AGTR1, IL27RA, THNSL1, DCAF5, DSTYK, ADGRF4, GPR3, SLIT2, MTIF3, HPGDS, GID4, KIAA0825, TTC22, PDE4D, NUDT17, SEMA4F, BIRC5, CHST6, BARHL2, BAMBI, CAD, NKX2-5, GOLGA6L9, LMNB2, TNFRSF9, IPO5, EIF3E, DPH2, SIRT5, MYL3, POLDIP3, ALX3, LMCD1, TVP23C, ADAM28, NOP2, TERF2, NPM3, SUSD4, TGFBR2, MIA, MCCC2, ACP3, NUF2, FUCA1, RPIA, CADM1, JCAD, ZNF512, CHAF1B, SOX6, DGCR8, PALLD, CCDC185, VXN, EPHB1, CCDC150, TMEM132B, RERE, PBK, HBQ1, GNRH1, TNIK, CD109, TMPRSS5, PGPEP1L, RRP1, GPR12, DCLK1, SLC2A10, MAFB, SLC4A1AP, MTERF3, ZNF519, NCEH1, FNDC7, CD164L2, KIF23, MTCH1, TRAFD1, ELF5, HDGF, CHI3L1, ZMYND15, ENTREP1, PROM2, REEP3, SPRY1, ESYT3, RAD51AP1, HLA-E, ZNF703, FNIP2, IQGAP3, UPF2, S1PR4, CCT5, IL2, AHCTF1, PCSK6, PODN, UBE2T, RNF182, FLT3, BLVRA, PFN2, IKZF1, RAD54B, MEGF10, PRSS16, HMGA1, IL1RN, FANCA, FBN3, ZHX3, UBE3D, ZCCHC14, EPCAM, ITGB3BP, LRP8, PLEKHG6, SDC2, PRKCH, CCDC14, AOC3, SF3B3, RUMY1, GOLGA7, NUP160, ELAVL1, TIMP2, SLC39A11, WDR46, USP6NL, ZBTB35, CCDC3, MARCO, ZHX1-C8orf76, ZIC1, KIF3C, SOX9, ATP6V0E1, IKBKE, PRC1, PRKACB, IRF2, BMAL2, SMYD2, LRIG1, ACSL1, SCD, HEATR1, LTF, SLC8A3, NSG2, ERI3, SMO, CCNO, IFIH1, FOXC1, CIT, LCK, ZC3H12D, ETV5, OSR1, CHN2, MUC5B, FABP5, GPCPD1, GABRG3, BCAM, DENND2D, CDCA7L, POLR2F, NPFFR1, MYRF, GUCY1B1, MELTF, KRT17, RHOB, DNAH17, TAP1, TINF2, ARHGAP32, KIF7, CLIP2, SIX3, HMGA2, F10, DAAM1, LDLRAD3, FZD7, ASPH, GAREM2, PRRX1, ARHGEF38, CDC25A, PUM3, FGG, ST3GAL4, NFKBIZ, RASGEF1C, KLHDC8A, TDRD7, TMEM231, STK17A, PHLPP1, AMD1, TSPAN13, CNKSR3, FLAD1, FASLG, CCDC177, GAB2, TBR1, ATP13A5, SAMD4B, EPHA7, APH1A, RHOH, OTOF, CCR2, RYR3, MECR, PRDM13, FYB1, FOXI3, ENPEP, FAM168B, VASH2, SELENOP, ERF, ADRB2, CITED4, NAT10, C17orf100, DPYSL2, CDCA5, HLA-F, DOK2, ZNF618, F7, IFT38, DFFB, ADAMDEC1, ANO4, EZH2, GRB14, TAFA4, PTPRC, EPAS1, RNF175, MAP3K5, RABGGTB, COL6A3, TFAP4, PLAAT4, TAF11, KIAA0040, IL17RD, RNF150, EPRS1, HMGCLL1, CAPN12, CTNND2, HILPDA, MAML2, ZMYM4, BHLHE40, GCH1, FGFBP2, COL27A1, HECW2, FGF21, RPA1, KIRREL3, ARHGEF19, NT5DC2, LRCH2, ABCC6, PUS7, RASL10B, CD247, TLN2, IGFBP4, TIPRL, C1QTNF2, BICD1, TCERG1L, TSPAN15, MTPAP, DGKI, GLYATL1, LRP12, MMRN2, PRDM16, POU5F1, EIF2AK2, UHRF1, SCRG1, TANC1, TP53BP2, SEL1L, MAST1, CDKAL1, ENPP1, NPY, MRPS10, ACOX2, PRMT2, CAGE1, SPRED2, NCK2, STAP1, OAS3, PENK, PALM2AKAP2, UBALD2, TLCD3A, BUB1, ARHGEF10, OAS2, PLEKHD1, CORO2B, PRDM1, FBLL1, ACADSB, GZMA, MSRB3, CCNA2, FCHO2, NXN, PAX2, LAMA4, LRFN2, ISYNA1, GAPDH, FAM81A, SLC2A5, GCOM1, LRP5, ARHGAP26, RBM34, ECI2, SMOC1, CHRAC1, PACC1, RAVER2, FOXC2, GABRA5, SFRP1, RYK, ACSM6, HTR2B, SERPINB5, OPTN, RGS10, FASN, SLC38A6, SLC12A3, WNK2, ZCCHC7, PGC, SCRIB, IGF1R, KIF11, TCF20, POLR1G, BYSL, PIM1, CTSL, HIF1AN, TNNT2, SP100, DACH1, CENPF, SLC18A2, MSX2, RPL7L1, MTMR2, ZNF831, S100B, B4GALT2, SVOPL, CHST15, RRP15, CALML4, TRIM47, NUGGC, SLC25A51, C1orf174, TIAM2, MFSD6L, KRTAP5-6, SOX13, NUDT5, HJURP, COL9A3, ANKS1A, CCDC152, PUF60, RBM47, CNIH4, KCNN4, ARL15, STAT4, MRPS21, PPIL1, C1orf74, HDAC4, GART, ADAM32, SLC22A16, SLC16A1, WDR3, NUMBL, TRMT1, ZFTA, CAPNS2, GLYATL1B, CRADD, MTHFD1L, CEP15, PATZ1, RCCD1, SAMD3, ADAM11, CEP55, CYP27A1, NCAPH, DNAH14, RHEB, SGCD, ZNF74, FZD4, CD96, IL17RB, BUB1B, BDH1, PTGES, SPN, TTK, URB2, RASSF5, FBXO8, TTC9, ZNF695, PRDM8, CENPA, PELI1, AKR1D1, FANK1, CEP89, PLEKHG2, STAT1, WNT6, SCARB1, PRTFDC1, DLX4, AMOTL2, POGK, ANKRD30A, ATP13A4, SLC41A2, FILIP1L, WDR35, SACS, MYBPH, DAXX, REEP2, TOMM5, SLC39A9, ISG20L2, BMERB1, ACTG1, GTPBP4, NUDCD1, NTN1, CIBAR1, C2CD4A, ABHD6, SLC4A3, LHX9, SOX4, SCTR, POLR3C, RUNX1T1, MDFI, PRKCA, TSN, E2F5, EPHX4, PVR, CKS1B, GOLGA5, EDNRA, ADAMTS12, PLPP4, SRSF5, SINHCAF, CCDC186, CDK19, ZDHHC13, RPRD1A, CD82, GAPT, FOXA1, STMN1, ARHGAP21, THBS2, APPL2, FGFBP1, SERTM1, SQLE, TTC6, CA6, NSMF, HNRNPLL, PLEKHH2, NRSN2, YPEL5, EFNA5, RUNDC1, CCL7, BTN3A1, EMX2, EPB41L4A, FAM120AOS, ITGB8, SEMA3E, ITGA9, SCOC, DDX60L, CCNA1, SYNCRIP, PRPH, LGALSL, ITGA8, PCCA, SMG5, SCG2, ALCAM, TBC1D31, NOP58, HNMT, CCDC82, GASK1A, GPSM2, TMEM14A, DNAJB12, GFRA3, ZNF778, LCTL, KLHL23, CFAP251, SUPT3H, DAZAP1, TWNK, ANKMY2, TBX19, LRRFIP1, CPSF1, KRT222, CEP72, PRSS55, DUSP5, CDK2AP1, SLC30A5, CIMIP2C, GPN1, CYP39A1, HACD1, DNMT3A, DUSP7, LRAT, FOXP4, DIRAS1, CHRM3, SUPT7L, NFASC, PGBD5, TRIM65, ADORA2B, RAB20, SYNC, F9, DYNC1I1, ABI3BP, NET1, BTN3A2, ADGRF3, RIPK3, KLRG2, ZBTB5, SRBD1, FZD9, MRAP2, LRRC15, TERT, ZNF7, HLA-DPA1, C19orf38, FAF1, ACVR2A, MAPK15, PADI2, C1orf226, AGPAT5, GPR173, SERTAD4, PPFIA4, FUT5, TGFB3, COLGALT2, MED30, TMEM98, KCNMA1, SPATA46, POLR1H, EFNB2, SEPSECS, FANCI, PDIA2, ETFDH, LAPTM5, SERBP1, GJD4, UTP4, KRT6B, ABCG2, FGR, SETDB1, CDK6, FSCN1, IL18RAP, ACRV1, SRL, SMIM13, AXIN1, DPT, MFSD2A, TASL, RBM28, SLA, KRTCAP3, CAND2, MB, PATL2, WDPCP, PRSS23, MATN3, UBQLN4, CLNK, KIF18B, GPR37L1, ARTN, UBE2G2, SHC4, PLCE1, NMUR1, EVC, COL8A1, CCL8, ETV6, ARHGEF4, NCAPD2, GNL2, SH2D6, OTX1, SEH1L, GTSE1, ARHGEF10L, EXO1, ENKUR, C10orf90, TICRR, FOXP1, IL36R, GRM7, RGR, GRIK4, ESPL1, PGS1, DAND5, DSG2, CCRL2, LMO4, CASD1, ZNF157, LAMP5, NUDT4, DYDC2, DUSP12, ZNF251, PRELID3B, GNAZ, HYCC1, RAE1, ODC1, HTRA4, HRK, ARL10, FBXO38, CMTR1, TFPI2, FAM174B, YPEL2, PDE1C, ABCA6, STOML2, ABCA8, PKIB, MCM4, RGMA, COPS7B, PAQR7, ST6GALNAC5, TSC22D1, PKD2L1, COBLL1, TOX3, DCLK2, MCM6, EN1, VPS13C, DCBLD1, TRDMT1, UTP25, MDC1, TMEM17, MRPL38, TM6SF1, TARBP1, SPEG, GRIFIN, HIF1A, JOSD1, RBM14, TFDP1, ETV3L, GTPBP2, EPHB3, CYP3A5, IL1R1, CLCN4, POLR1E, GNA15, RAP2C, PTDSS1, E2F3, SH3RF1, AGPAT1, COL12A1, XRCC2, OSBPL3, AK2, NOTCH1, QSOX2, UBXN2A, ZNF496, EVI2B, TESMIN, RLBP1, PITPNB, ABCA13, KAT2B, C1QL4, CYSLTR2, MYLIP, METTL4, AMACR, SLC60A1, ENPP3, MAML3, ZNF454, SLFNL1, LAPTM4B, WDR4, TARS2, DHRS11, ETV4, TSR1, NOB1, AMN, RASAL1, NSMCE2, KIN, OBSCN, DEPDC7, STK38, TLX1, NUP42, CGAS, LACC1, TROAP, SLC38A11, AACS, DEGS2, HSPBAP1, SH3BP4, OR2H2, LPAR6, THBS4, FMO1, IGF2, COL11A2, EMC2, TPO, SCP2, RANBP1, IRX1, IL10, CDT1, FUT1, MRPL37, PAQR8, NHSL1, MGAT5, PLP1, GSR, HAPLN3, YEATS2, DACT1, ATP6V0D2, DYRK3, PKP1, NCAN, TRPS1, CCR6, PRUNE1, NKX2-8, TDRD5, LRFN4, CADPS2, AP5M1, NT5C3B, PIK3R1, QPRT, ETV3, SLC25A27, SOCS3, RALB, TRIP13, PLA2G4F, KCMF1, HLA-DPB1, SLC10A7, SVBP, DAB2, ERGIC1, MYBL1, DGLUCY, SCN4B, COL22A1, PTH1R, GNG11, MYOM3, TMBIM4, OBP2B, DNAJC6, LIN9, SFPQ, ST6GAL1, TLX3, C16orf95, TMEM52, VAMP8, UTP23, TLR3, TFCP2L1, ZFYVE16, CBR4, SNAP47, COLGALT1, PROM1, MYH10, KYNU, SHANK1, CDC20, ZFPM2, ITK, PEMT, OTUD6B, CLEC14A, DUSP9, HAVCR2, FTMT, ITPRID1, TMEM63C, MFGE8, EBNA1BP2, SAMD15, ADAMTS16, CDH11, NKAIN2, SYNJ2BP, HSPA12A, SMPD3, HAUS5, IL26, ABTB2, NAT9, MRPL48, MMP7, UNK, SAYSD1, HLA-DOA, EHBP1, BMP8B, AUNIP, FBXL7, YARS1, NTMT2, ENPP6, WRNIP1, BOC, CTBS, UBXN8, ANTXR2, IL22RA1, ZIC4, KCNQ4, RARG, ECE1, IL24, FXYD6, NEK2, HSP90AB1, MRAS, COMMD2, RBMS3, ITGA1, MCUR1, ZNF184, CDCA2, SLC19A1, LAD1, RIOK1, CEP43, JKAMP, AARD, TRIM69, TAFA3, CDCA7, CXCL16, RMP64, AKAP1, IFNG, RAD54L, SSTR1, CHERP, KCNK5, COQ8A, LRRC8D, RGS5, MATR3, GSTZ1, HMGN4, FOXL1, FAT1, ADAM12, ILF3, ANKRA2, ANKRD7, C16orf54, FBN1, YBX1, PAPPA2, TSPYL5, CCDC167, REEP1, CLGN, MMP16, OCA2, BZW1, RRM2, ABCA9, ZFP64, ATP5F1C, ID4, NFIX, EOMES, TATDN1, LRRC2, TMEM158, MEOX2, NMT2, TM4SF1, CDKN1A, BIK, DMRT1, PSRC1, TRIM2, MTBP, CCDC102A, PARD3B, TOM1L2, GPR19, BNIP3L, HCLS1, DPP4, SLC41A1, APBB1IP, BLACAT1, TOMM20, CD34, C1GALT1C1L, ERVMER34-1, TRIM15, FILIP1, RBM38, SF1

Column: 41467_2021_26502_MOESM10_ESM.xlsx-C_-_ATAC-seq_peaks_-_genes-genes
Caption: overlapped with ATAC-seq peaks with predicted target gene expression identified by ELMER41 (Supplementary Data **7**)  Supplementary Data 7
Genes (1188): TM4SF1, TRPS1, FOXA1, NRBP2, GTF2H4, MGAT5, LTF, AGO2, EVA1A, TBC1D22B, PPP1R14C, CTNND2, FRMD4B, CDC25C, MYOM3, ZNF496, SAMD4B, KRT9, SEPTIN3, KIAA1549L, AMD1, CADM1, CDK18, GRAMD2B, IRS2, AQP5, TSPAN15, RPA1, IL33R, STK38L, ZCCHC14, PRPSAP1, PTMA, EBNA1BP2, UCK2, KAT6B, SCRIB, B4GALT2, LRFN4, HDAC2, TTC13, IL10, AZGP1, PALLD, GINS4, CD82, WDR3, DEGS2, RARB, FASLG, SCTR, MTCH1, CHST6, ADAM32, POU5F1, EIF3E, MRPS21, HMGA1, PENK, DUSP7, CDC25A, ATP5F1C, PRLH, CDCA4, NUGGC, MAPK15, DSC2, MCM4, SHC4, HILPDA, CEP72, EVI2A, SLC41A2, SLC38A6, PLOD3, PTPRN2, NOP2, CMTM7, DSG3, KRTCAP3, GLYATL1, TLR3, SGMS1, SLC22A23, EPAS1, CITED4, ARHGEF26, JMJD4, CYP39A1, PLEKHH2, NCK2, CHAF1B, SIX3, CERK, FZD7, KIF7, ABHD6, DKK3, SLC18A2, TRIM65, MDC1, GPR161, RRP15, CHST3, IL1R1, PEMT, SOCS2, SGCD, SLC4A1AP, ANKRD7, PLEKHA6, TBC1D31, CCT5, IFT38, OXGR1, CCDC82, ZPLD1, COBLL1, FOXK2, PRKCH, QSOX2, RAD21, TSC22D1, SDC2, TFPI2, SAYSD1, NDC80, BAK1, HMGN4, STOML2, TMEM158, ANKRD11, ROPN1, RLBP1, ZIC4, TIGD2, PLEKHG2, TMEM135, AFDN, DEPDC7, ZNF157, GNA15, OR2H2, TONSL, SPRY1, OSR1, POLR1G, SLC39A10, DCBLD1, TRIM69, TOP1MT, IFFO2, MMP20, PALS2, USP49, DYDC2, HDAC4, RAD54L, PTPN14, ZBTB35, ATXN1, MBOAT1, TANC1, ZHX3, AGPAT1, RUNDC1, FNDC4, CCDC167, FAHD2A, CD300E, ETV7, MRPL15, CBR4, POLR3C, ASPNAT, AACS, CORO2B, ARL8A, ALCAM, TLX3, CNKSR3, MRPL37, PLA2G4F, SPEG, KCNH8, BTLA, ZNF703, PSIP1, SLC19A1, KIAA1217, RAD54B, SUPT3H, MFSD2A, PRSS23, RALB, TBC1D1, RRS1, BHLHE40, COMMD2, LRRC2, FAM81A, FRMD5, PITPNC1, SNRPC, C5orf34, MND1, SUPT7L, GNLY, SLC38A11, NUCLEOLIN, CAND2, HTRA4, CALML4, GJB6, SEMA4G, HEATR1, NUF2, GALNT7, ELAVL1, KLHL21, CLGN, S1PR1, EHD4, RHOH, DSTYK, DNAH17, MCM2, RCCD1, SLC27A6, KCNMA1, ZFP64, CCR1, NMT2, NT5DC2, XRCC2, KRT6B, LTO1, USP21, ZNF454, CCRL2, C1orf74, MCUR1, CHD1L, HNRNPLL, KRTAP5-6, FUT5, SRGAP1, GOLGA6L9, SEMA3E, GPSM2, POPDC1, PHYHIPL, DDX39A, EFNA5, CCDC102A, RGR, RPIA, MOG, BIK, TMEM37, PATL2, MAGOH, RNFT2, NCEH1, BCAM, GPR3, CPSF1, LIN9, KRT24, ZNF618, SLC25A51, EBF3, TCF7L1, IFRD1, PUS7, TENM4, CEBPB, EIF3H, AIF1L, KIFC1, EMC2, SREBF1, PTP4A3, SFT2D2, RYR3, IRX1, TMEM81, NAT10, NFE2, PRKDC, YEATS2, IKBKE, SLC25A27, ZNF696, SH3RF1, PDIA2, APBA1, ZHX1-C8orf76, S1PR4, AK2, NCAPD2, CXCL16, TENT4A, RGMA, PFDN2, DAND5, LOXL3, INTS13, FOXC1, NOTCH1, TAP1, JOSD1, RANBP1, LRRFIP1, BIRC5, MAML2, IKZF1, LGALS9, SLC16A1, CMSS1, C19orf38, THNSL1, CDK19, GART, ZFTA, SRF, DCLK1, SNAP47, NSMF, ECT2L, GDI2, CD164L2, MYBL1, IL15, PXYLP1, RNF150, ENTREP1, CPB2, SMOC2, GLYATL1B, GRM6, RASSF10, ADAMTS12, SYNCRIP, ETFDH, AGO3, TSNARE1, SFRP4, CYRIB, CLCN2, FBXO41, UBALD2, SNRPA1, ERVMER34-1, RAX, FBN3, LMNB2, WNT6, PRDM13, RNASEL, ZBTB10, ZBTB5, MTARC2, PSRC1, HNMT, CENPF, ING4, LRRC15, DMXL1, DNAJB12, SMIM13, TBCC, MCM7, KXD1, SOX6, C1orf115, CIT, KRT17, IL7, BLM, UTP4, H2AC12, COTL1, SRBD1, PGPEP1L, EPHX4, GPR88, ACOX2, CFAP251, TP53BP2, CDC50B, AGR2, MMP16, IGF2BP2, RAB44, TMEM150A, LRP8, C1QTNF3, LCK, NT5C3B, WDR35, NUP42, SLC12A2, WDPCP, PGRMC2, JCAD, CDC42BPB, HAPLN3, GID4, ASB13, TMCC2, ZNF74, DLGAP4, ADAMTS16, PLEKHD1, PRDM11, CD34, APCDD1L, ANKMY2, MMP7, FAM216A, SMOC1, NUDT17, ATAD2, CA6, IL18RAP, CCR5, ADRA2A, CDH11, BUB1B, OTX1, RAVER2, MRPL14, RHEB, TCERG1L, CAGE1, CCR6, KDM2B, SLC12A3, PRMT2, BTN3A3, EFNB2, YARS1, RCOR2, SELENOP, KIF3C, ARB2A, DGAT2, TSR1, RASGEF1C, MTHFD1L, ETNK2, ZNF512, NCAPH, CTPS1, GABBR1, SLA, CARD11, TBC1D9, TLN2, PRPF3, TMEM231, AKR1D1, MTNR1A, CFAP20, TARBP1, WIPF3, TNNT2, FZD9, RBM17, MAP3K21, RASL10B, ARTN, SLC22A16, CDK6, KCNQ4, FILIP1L, ARRDC5, RBM47, ADGRF3, PACC1, CLIP2, FAM24B, LARP6, RHCG, TARS2, UBE2Q1, RBM28, TOM1L2, PIAS1, ATP6V0E1, C1QL4, NFIC, WDR46, MEX3A, FOXP4, PLP1, ARHGEF10, FANCI, ABCA13, FAF1, STIM1, PALM2AKAP2, TERF2, C1orf174, HRK, CCDC177, TMEM63C, ATXN10, IGFBP4, TESMIN, SCG2, NEK2, CAPN8, EPHA7, DAAM1, CCN4, TPX2, SRL, CDK16, TOMM20, FAT1, TIAM2, SERTM1, CIART, TUBB, CDKN1A, NUMBL, ABI3BP, KIF14, SLC4A3, CCDC80, BZW1, BAMBI, PRC1, AHCTF1, PRSS33, MGST3, CEP43, CDKAL1, YPEL1, UGT8, CCNA1, NFKBIZ, GEMIN4, ERGIC1, BARHL2, NOB1, LCTL, UTP23, ZC3HAV1L, RYK, GOLGA7, P3H2, EIF2AK2, NXN, RAP2C, AHR, CAD, ARHGEF2, ZNF184, ST6GAL1, S100B, TOPBP1, CDK2AP1, LGR6, SRSF5, NPM1, RBM14, DLGAP5, CCR2, CHERP, ELOVL4, SFRP1, SLC41A1, AHNAK, COL22A1, BRD4, NPY, TRIM15, TROAP, HSPBAP1, NOP58, NLRC5, FZD4, HECW2, HTR2B, FNDC7, IL27RA, MCM6, HLA-F, GTF3C2, H6PD, SLC2A5, MYRF, MPZ, ACTR3B, MAML3, TBX15, CRADD, RXFP3, MASTL, ITPRID1, BAIAP2L2, STOX2, TSPYL5, MTBP, VAMP5, IL17RD, EZH2, FBXL7, PBK, ST3GAL4, YBX1, COPS7B, KCNK5, MRPL38, NOS1AP, CTSL, ARHGAP26, FAM131C, PFN2, UBE3D, YPEL2, GCOM1, TTK, NKX2-5, FBN1, DLL3, TMPRSS5, ARHGAP21, RNF182, ZCCHC7, PITRM1, DNAJC6, ORC1, ADGRF5, TTC9, EHBP1, MIA, LAD1, CPA3, EN1, DCLK2, IL26, UNK, FLAD1, MRTO4, CYP27C1, F10, HSPA4L, SF3B3, KLRG2, FBXL22, SH3BP4, AMOTL2, ACTG1, COLGALT1, IPO9, RAB40B, NIFK, CEP89, CHST15, MDFI, TSN, PLPP4, SYNM, GFRA3, CCDC77, LRP4, SYN1, KDELR3, SVBP, OCA2, ARHGAP22, ZFPL1, WNT2, PIK3C2B, FBXO8, TIPRL, SQLE, QRICH2, VPS13C, DEK, SMYD2, GSR, ZFPM2, SCUBE3, ITPR2, MPV17L, ITGB8, REEP1, USP47, RHOB, FASN, TVP23C, NCAN, SLC35D3, PPFIA4, ADGRF4, KIAA0825, ELMOD2, TAP2, DRC9, LMO4, XPO5, DEDD, JKAMP, TRDMT1, ZMIZ2, C22orf23, GAPDH, CHRAC1, CGAS, SCNN1A, CNIH4, LRP5, C17orf100, RNF213, IGF1R, SYN2, TRIM9, DYNC1I1, DDX60L, SERBP1, COX10, COL9A3, ETV4, NRTN, TRIP13, MYH10, AMN, C1GALT1C1L, SOX9, NSG2, EPCAM, ACRV1, BDH1, FBLL1, ZIC1, APH1A, TICRR, FGF21, AXIN1, B2M, ETV5, PLXNA4, DAB2, GTPBP4, WNK2, ADORA2B, ARHGAP32, RBM34, FAM168B, ITGA11, RCC2, NFASC, FGR, CENPA, TTLL2, ETV6, SMG5, SCARB1, CPSF4L, MEGF10, TMEM17, CHEK1, GJC3, SPATA46, TFDP1, IL24, PLAAT4, PUF60, REEP2, PPIL1, COL11A2, MTPAP, CCDC66, TNFRSF21, ILF3, SRSF3, DMRT1, COQ8A, PTDSS1, FABP5, ARHGAP25, SOX4, PPM1J, IL12RB2, FRS3, NCMAP, MTMR2, FOXI3, KIF6, NPFFR1, POLR1E, TRIM47, ZNF532, PLA2G4E, MYC, ZNF326, PRKCA, PUM3, EVI2B, TTC8, SH2D6, C6orf15, SEL1L, SRPK1, FOXC2, DESI2, MYL3, DFFB, ERCC3, SOCS5, CHI3L1, TSPAN33, SEMA4F, HJURP, TMEM132B, TPO, MAST1, CCDC138, ESYT3, FUCA1, LMCD1, OBSCN, ZMYND15, VGLL4, NTMT2, KLC3, MAFB, ITGB3BP, MTSS2, RMP64, HCLS1, FOXL1, ABTB2, MRS2, KALRN, LEMD1, RPRD1A, WRNIP1, KCMF1, FNIP2, REN, MSRB3, POP1, PATZ1, RNF175, TTC22, POLR1C, ERFE, TMEM201, NAT9, MED30, PAQR7, EPHB1, IFIH1, CEP55, ACSM6, PDE1C, FAM240C, BMAL2, CDT1, RBM8A, VASH2, NOL7, DDR2, TRIT1, SNAI3, RASSF5, MRAS, ODC1, LRP6, SVOPL, UNC5A, RNF207, NNT, LAPTM4B, TTLL4, STMN1, GPR37L1, PGS1, NKX6-1, TMEM45B, KANK1, GPR173, DACT1, DPH2, CCDC152, C1orf226, HYCC1, PTK7, EPHB3, RUMY1, APPL2, BMERB1, ZNF469, TNFSF10, TBR1, RPL7L1, FOXP1, C16orf95, SOX13, DCHS2, COL27A1, LY6E, GRB14, DST, NMUR1, KIN, KIRREL3, UBXN8, RARG, REEP3, WWTR1, IL36R, OTOF, KYNU, EXTL1, TRIM2, SLC60A1, SCOC, PTGES, LRRC8D, CHST10, TTC4, NSMCE2, CD247, USP36, BCL11A, MSX2, PGC, TFCP2L1, GTPBP8, NMRK1, IFNG, VAMP8, ARHGEF10L, USP1, PIM1, HPCA, SMPD3, GTSE1, PELI1, CXCR6, BTN3A2, DGCR8, NFATC1, UTP25, ENKUR, AKAP1, TMEM52, TBX19, MEX3B, BTN3A1, POLR2F, TTC6, SIRT5, BICD1, TXNDC11, CIBAR1, KLHDC8A, ZC3H12D, RRP1B, ZC3H18, TASOR2, MYBPH, C2CD4A, SLC35F6, KIF2C, ITGA1, LARP4B, GRIFIN, FRRS1L, CHRNA5, DIRAS1, DUSP5, DACH1, URB2, SMO, PTX3, LAMA4, AUNIP, CACHD1, SLC30A5, CPA2, CDCA7L, ACADSB, ANKS1A, ERI3, F7, GAL, TWNK, ZC3H3, TAF11, LDLRAD3, RRP1, E2F3, CENPV, VEPH1, NHSL1, ESPL1, SLC39A11, NET1, CEP15, PRELID3B, TLX1, KRT222, ATP13A4, LFNG, STK38, BMP8B, POLR1H, ISYNA1, PTH1R, PLXNA1, ZDHHC8, MCM3, TXLNB, MUC5B, TFAP4, CCDC3, RGS10, WDR4, SOX8, PGBD5, TSPAN13, PKN1, MTERF3, AGPAT5, ENPP1, CLEC14A, JRK, SERTAD4, VTCN1, HMGA2, TRMT1, RNF8, KRT16, DSC3, CCDC14, MELTF, GPX7, KHK, CKS1B, HSPA12A, DGKI, AARD, MLPH, ZNF695, BOC, PIMREG, MYLIP, CDC20, PRTFDC1, ID4, TAFA3, ARHGEF19, BUB1, SYNC, MGST2, WDR43, LRFN2, PRRX1, FYB1, ARHGEF4, ENPP6, ARL15, SSTR1, GAB2, CNTLN, NTN1, PRSS12, KHDC4, CIMIP2C, TOMM5, DAXX, FGF9, FADS6, FTMT, C2CD4B, OSBPL3, DUSP9, SUSD4, TERT, PRDM1, TLE2, ECE1, ALX3, MAP3K5, RHBDF2, AOC3, OBP2B, GASK1A, RPF2, NBEA, IPO5, ZNF778, TLR5, GPN1, LRAT, NR2F1, DBI, PTPRG, CMTR1, GSTZ1, GTPBP2, SLC39A9, SAMD15, ATL2, PRR18, UBQLN4, SLFNL1, IRF2, C16orf90, CDCA5, PADI2, UBXN2A, ELF5, PLEKHA2, ITGA9, CCDC150, PKP1, HASPIN, ABCC6, GUCY1B1, PIK3R1, CCDC185, SACS, AGPAT4, MFGE8, TDRD5, HIF1A, MCCC2, BRD9, NAB2, MFSD6L, CYP27A1, CRABP1, UBE2T, TLCD3A, MLXIP, SPRED2, ENO4, RIOK1, BLACAT1, DNAH14, VXN, ECI2, KIF18B, GAREM2, FUT1, TFAP2B, CCDC88A, KIF23, RAB20, KRT23, SLC30A10, CELSR2, PSAP, DYRK3, PRSS55, EPB41L4A, ACSL1, GATAD2A, RABGGTB, NFIX, RXRB, TAF5L, IQGAP3, LGALSL, HACD1, ZFHX4, SCRG1, SOCS3, MORN3, EMX2, PRSS16, MARCO, PRB2, COLGALT2, LRRC14, THBS2, FSCN1, BRIP1, MRPS10
